Paper: PMC6906494
Source: Rummagene, which extracts columns of genes from supplementary tables. Genes are given as human symbols even where the study used another organism, and not in the table's order.

Column: 41467_2019_13530_MOESM4_ESM.xlsx-NJ_lines-Gene
Caption: including reversion mutations, 53BP1 and PARP1 loss of expression, as well as BRCA1 protein folding1**2**  Supplementary Data 2
Genes (94): ABRAXAS1 APC ATM ATR BABAM1 BABAM2 BAP1 BARD1 BLM BMPR1A BRCA1 BRCA2 BRCC3 BRIP1 CDH1 CDH4 CDK12 CDK4 CDKN2A CHD4 CHEK1 CHEK2 DCLRE1C DDB1 E2F1 ERCC1 ERCC2 ERCC3 ERCC4 ERCC5 ERCC6 EZH2 FANCA FANCB FANCC FANCE FANCF FANCG FANCI FANCL FANCM GEN1 HELQ ID4 LIG4 MAD2L2 MLH1 MRE11 MSH2 MSH6 MUTYH NBN NEIL1 PALB2 PARP1 PAXIP1 PIK3CA PMS2 POLD1 POLE POLQ PPM1D PRSS1 PTEN RAD50 RAD51 RAD51B RAD51C RAD51D RB1 RBBP8 RECQL RET RIF1 RINT1 SLX4 SMAD4 SMARCA4 STK11 TOPBP1 TP53 TP53BP1 UBE2T UIMC1 USP28 VHL WRN XPA XPC XRCC2 XRCC3 XRCC4 XRCC5 XRCC6
